Source: Rummagene, which extracts columns of genes from supplementary tables. Genes are given as human symbols even where the study used another organism, and not in the table's order.

Genes (6): CD33, CD38, CD7, CD96, CLEC12A, IL3RA
Column: cancers-13-01568.nxml--Target
Caption: The status of CAR-NK therapies in development for prominent AML antigens is summarized in **Table 3**  Expression patterns and CAR-NK development status for prominent AML target antigens. CRC = colorectal cancerCD33CD123CLL-1NKG2DLCD38NPM1cCD7TIM-3CD96

Paper: PMC8036691
